Paper: PMC6892859 (part 2 of 3)
Gene lists read by software from the paper's tables and supplementary files (Rummagene). Names were converted to human gene symbols, whatever the organism studied; row order is not kept.

Column: 41598_2019_54812_MOESM2_ESM.xlsx-Suicide_genes_SAG-ABL1; 41598_2019_54812_MOESM2_ESM.xlsx-Depression_genes_DAG-ABL1; 41598_2019_54812_MOESM2_ESM.xlsx-Anxiety_genes_AAG-ABL1; 41598_2019_54812_MOESM2_ESM.xlsx-Schizophrenia_genes_SCAG-ABL1
Caption: found by chance (RR = 1.64, p = 7.83 × 10−5). Even more, 1/5 (**2**)  Supplementary Table 2
Genes (694): MCF2, STIL, EIF5A2, ETS1, RUNX3, SMURF1, JAK1, RIOX2, BIRC3, MAFA, ABL2, DEK, GPAT4, JUND, PAX8, PTPN11, LMO2, MET, LAMTOR5, FGFR4, MACC1, CTNND2, NUAK2, ERBB4, TCL1A, TCF3, FLI1, INTS4, CDK6, BCL2A1, ECT2, CNR2, PLAC8, FGFR1, DNPH1, LHX1, SRSF2, NSD2, CABIN1, GPR132, CYP24A1, AFDN, WAPL, PPARG, FGR, MST1R, BMI1, CDK8, ENTPD5, CAMK1D, SNCG, CDX2, ADGRF1, PTK2B, CXCL1, PIGU, FUS, HOXD13, BARD1, ALDH1A1, MAPRE1, YEATS4, GFI1B, AHI1, RRAS2, RIT1, VAV1, RRAS, NAAA, GNA12, FNDC3B, BIRC5, SUZ12, CRTC1, FGF4, NSD1, ITGA3, ERG, PTP4A3, RAB18, NANOG, GLO1, NOTCH4, LETMD1, UCHL1, SKP2, HNRNPA1, LCN2, GSK3A, NANOGP8, PAX4, GLI2, SIX1, ELAVL1, KDM5B, EEF1A1, PDGFRB, SSX1, GMNN, CXCL3, SALL4, TYRP1, ADAM28, AKTIP, PDGFB, EPHA2, ESPL1, IKZF1, JUN, EML4, ALK, BCR, GOLPH3, FDPS, TMPRSS2, FGF3, MYCL, ATF1, GNAI2, TBC1D1, YAP1, EEF1D, PRDM8, PLK1, MCL1, PAX3, NFIB, WNT5A, BCKDHB, AGAP2, IKBKE, FOXQ1, FGF8, AGRN, GNA13, COPS3, PRDM10, CDH1, ASPSCR1, TBC1D15, SAG, AXL, TAF1, FEV, SPRY2, AFF1, PITX2, CCND1, SPARC, PTMA, URI1, E2F1, KDM4C, SREBF1, MTDH, AQP1, OLR1, RAC1, ELK3, CDON, LIN28A, CROT, ERGIC1, ATF3, ID2, ERBB2, BRAF, CCNB2, RFC3, MSI1, TGM3, FOS, TEC, NEDD9, GAB2, CDK1, MAML2, BCL6, IGF2BP1, BIRC2, SIRT6, EVI2A, RERE, RUNX1, TRAF6, PRKCE, CBX7, TRIM28, AR, FZD2, LCK, RHO, PBK, THRA, AKT1, RBM3, MERTK, ROS1, BANP, RUNX1T1, PSMD10, ECHS1, PRDM12, ENTREP3, PRDM15, RAB22A, CD24, GRK3, MLLT3, BAX, SMR3B, BMP7, NCOA3, INTS8, CARD11, NINL, LAPTM4B, RBMY1A1, DDB2, TACSTD2, PTP4A2, IDH1, ASCL1, RHOC, CYGB, NUP214, DDX6, CKS1B, TBX3, INTS2, MACROD1, TRIO, FOXM1, LMO4, XCL1, YBX1, MOS, S100A8, TBC1D3, USP4, MCF2L, INTS5, LMO1, RALGDS, SYT1, CUX1, RGR, FHL2, STAT3, CDKN1B, GNAQ, CCN2, TMEM140, ZMYM2, ETS2, ERAS, VAV2, RAB23, INPPL1, TBC1D7, KLF6, CMC4, DAXX, NTRK1, TREH, PLAG1, NET1, KLF8, AKIRIN2, MFNG, MTCP1, BOC, ZBTB7A, MYD88, TPR, BCL9L, JAK2, CRLF2, DDIT3, RASSF1, FOXG1, HAS1, PTP4A1, CUL4A, HOXA9, HSPA4, CDC25C, SOX2, IRF2, WNT10B, RSF1, TLX1, INTS1, PIM2, MFHAS1, CCNL1, TFE3, NFKB2, GALNT10, HDAC1, PRAME, TRIM8, WNT2, KIF14, MBD1, CXCR4, RUMY1, PLAGL2, PTK7, PRDM14, CDKN1A, IRS2, SKIL, GNAS, CDKN3, PBX1, PRKCI, ILK, SET, EMSY, CSNK2A2, ZNF217, BRF2, ZNF703, NPM1, REL, ACOD1, EIF4E, MYC, BRD4, NEDD4, ADAM9, PIM1, EVI5, DIS3, HMGA1, IFNG, TAL2, BLK, CBLB, RET, ERVW-1, CNTN2, HLF, RINT1, TAL1, MALT1, ZIC2, HOXD9, DUSP26, PPP1R14A, PTCH1, CDC5L, TSPAN1, PIM3, GOPC, SIRT1, CRKL, YY1, EIF3I, SPAG9, PLXNB1, SBSN, FEZF1, CFLAR, TP73, PAK1, NRAS, PAX2, RBM15, LDHB, TP63, CDC6, SGK1, YWHAZ, CDC25A, FGF5, MYCN, EIF3E, NUP98, TRIP6, WNT3, SMO, SEA, TKTL1, EN2, SFPQ, ELL, KMT2A, CTTN, CDK5R2, TFCP2, BCL11A, ARID3A, FIP1L1, EGFR, ARHGEF2, IL7R, ERBB3, LIN28B, AKT2, SRC, NUTM1, IGF2, GREM1, CTBP2, MMP12, STMN1, FASN, BCL2L12, DCD, KAT6A, IST1, ETV3, SNAI1, SPI1, PRDM6, PARK7, TAC1, E2F3, INTS7, CRYAB, PDGFRA, ANP32D, PATZ1, LMO3, PTTG2, KLF5, HHEX, EPCAM, PSIP1, MN1, HMGN5, GATA1, TLE1, CAPG, BCL9, SKI, KIT, MAS1, HAX1, CCDC6, ZFAND4, ACTN4, CDH17, CREB1, UBE2C, CENPW, TCL1B, EEF1A2, AHCYL1, PTTG1IP, IGF1R, MPST, HMGA2, MEF2C, SERTAD1, TBC1D3C, MTOR, CTNNB1, VAV3, RPL23, KSR2, SATB1, CBFB, CDK4, PRDM9, CSF1R, ETV4, TNFRSF1B, XIAP, PPM1D, MUC1, HSPB1, MNAT1, CAV1, DPPA4, HRAS, NBPF12, YWHAQ, ELK1, TRIB1, FES, FOXA1, TFG, PARM1, ROCK1, SEPTIN9, TGFB1, PPP1R10, AFF3, DUSP12, WWTR1, IRF4, CRK, FGF10, SPATA4, MEIS1, NSD3, RING1, VIM, HOXA1, PA2G4, OTX2, AGFG1, RAP1A, ID1, DCUN1D1, RAB8A, TAF15, MDM4, YES1, EZH2, PPP1R13L, SRSF3, SLC3A2, CHD1L, LEF1, CCNE1, CT45A1, PRMT5, GPM6B, PIK3CA, RGL4, ARAF, HES6, JUNB, ARHGEF1, STYK1, NTRK3, PELP1, CBLL1, CXCL2, BCL2L1, CSF1, NKX2-1, RARA, SETDB1, COPS5, SSX2, TNS4, TYMS, MCTS1, MRTFB, PRDM13, CSF3R, RAF1, KLF4, SLC12A5, MECOM, MAGEA11, PIWIL1, GPM6A, HSPA1A, ELF4, LSM1, PTTG1, MIEN1, MYB, JUP, S100A7, CEP43, MAP3K8, CSNK2A1, FYN, WNT1, TCP1, MAFB, FOSL1, PRKCA, TSPY1, PADI2, ZNF268, SYK, ZBTB16, DDHD2, FRAT1, SWAP70, ITK, PTCH2, AKAP9, FGFR2, FLT3, SACK1D, CUL7, KDM2A, MLLT1, TRIB2, TRIM32, RNF43, GLI3, TXN, DPPA2, SERTAD2, GALR2, BCL2, SETBP1, CDK14, YWHAG, EWSR1, PDZK1IP1, MLLT11, PCLAF, PAK5, SEC62, EPS8, CEACAM6, MAF, NECTIN4, BAIAP2L1, SSX2B, BAALC, SRSF6, FUBP1, SRSF1, NCOA4, ETV6, DSG3, CBL, SQSTM1, TWIST1, PIR, CSF3, TBX2, ARHGEF5, TALDO1, MITF, BCL3, CCNB1, ETV1, SOX4, YY1AP1, WT1, FGF6, ZNHIT6, KLF2, MLANA, BCL11B, LMX1B, CIP2A, MCC, CHL1, TINCR, USP6, MRE11, NOTCH1, RBM14, SS18, WNT10A, SERTAD3, UHRF1, GLI1, TPD52, KRAS, CCN4, FOXO1, AURKA, STRA6, HSPA5, GATA6, MMS22L, CTSZ, INTS3, MEFV, HDGFL2, CBX8, CHIC1, FGFR3, GFI1, MPL, AKAP13, NME1, E2F5, PBX2, PDGFA, DLX5, MDM2, AIMP2, GRM1, FOXP1, PRDM16, PIK3R1, PML, MAP3K7, SART3, USP22, MRAS, PPP2R1A, CCDC28A, UBE3C, RHOA, RAB11A, S100A4, MUC4

Column: 41598_2019_54812_MOESM2_ESM.xlsx-Suicide_genes_SAG-ABCG2_1; 41598_2019_54812_MOESM2_ESM.xlsx-Depression_genes_DAG-ABCG2_1; 41598_2019_54812_MOESM2_ESM.xlsx-Anxiety_genes_AAG-ABCG2_1; 41598_2019_54812_MOESM2_ESM.xlsx-Schizophrenia_genes_SCAG-ABCG2_1
Caption: found by chance (RR = 1.64, p = 7.83 × 10−5). Even more, 1/5 (**2**)  Supplementary Table 2
Genes (1609): NUMB, TXNIP, GSDME, MFHAS1, RAB18, TAT, BIRC3, EMSY, TRIT1, NAPEPLD, SETBP1, PPARA, FZD2, SPARCL1, HAS1, CXCL2, ZFAND4, STYK1, ADAM9, PTP4A3, TAGLN, EEF1E1, RGR, CAPG, PALB2, PAEP, RAB7A, GLI1, EMP1, ZBTB7C, ELK3, MTDH, GSK3A, BMP7, SMO, DND1, PIM3, CDON, CEACAM6, PKNOX1, IST1, PITX2, SFRP1, ITGA7, KDM8, EIF3I, AFAP1L2, PELP1, EPHA2, MUC4, KIF7, RBBP7, MAF, PAK1, AGAP2, TSLP, DSC3, PTPA, CCNE1, PAX4, ROCK1, PTPN12, CDCP1, INTS7, WNT1, EHD3, PGRMC2, BCL11B, DPH1, PPP2R1A, GRK3, TP53, DOK1, TP53BP2, CARD11, SIRT6, BIRC2, ATF1, FAT1, SIRT3, NFATC2, KDM4C, S100A8, FBXO25, WNK2, FHL2, EXTL3, CBX7, ERRFI1, CCDC136, PTMA, EEF1A1, NFKB2, BMAL1, MCM9, TFG, PLK2, ECHS1, EZH2, MUS81, RCHY1, FHIT, CDH11, PPM1A, IGF2R, DPP4, TCF4, ITGAV, FABP3, MINDY3, TCF3, SGK1, CTNNA2, TPR, NCOA4, TP53INP1, MITF, CDK1, DNPH1, IGFBPL1, PIK3CA, CROT, CUX1, ETV3, CSF1, PHACTR4, UNC5A, BAALC, PHLPP2, MARCKS, INPP4B, NOTCH3, TUSC1, HNRNPA1, USP6, WWOX, AGRN, PAWR, PLCE1, PAIP2, RARB, KMT2A, CCND1, CTNNA3, KIF14, SEMA3B, FLNA, ARF1, ETV1, EPHB6, SPRY4, LMO4, TCEAL7, SQSTM1, DCUN1D1, HOMER2, DUSP6, RBM5, TUSC2, PPM1D, BLID, NIT2, PIM1, STRA6, LEFTY2, EGR2, SETDB1, RBL2, CSNK2A1, MEFV, DIS3, GATA4, IDH1, STARD13, GOPC, FGR, ZMYM2, AKT1, BMP2, RASSF8, LCK, PLCB3, DMBT1, TBX3, ERF, PLK5, CAT, GFI1, LHX6, TBL2, HIF1A, WFDC1, DNAJC11, CABIN1, SOX7, CREBBP, CLDN1, RBM4, PAX8, PRKAR1A, CTNNBIP1, AQP1, CBX5, EAF2, RASSF3, NTRK3, TGFBI, EGR1, CXCL12, TRIP6, PTTG1, MT1M, UNC5B, SFRP4, NRSN2, SART3, AFF3, ATMIN, LZTS1, CHFR, FOXL2, ZNF217, PLAGL1, CDK8, LLGL1, XIAP, IGFBP7, G0S2, JUP, SWAP70, HECA, RAD23B, CCDC154, KDM2A, EBF3, PARK7, CHL1, ARHGEF12, BTG3, SRGAP3, ADPRH, RACK1, CUL7, STK11, CTNND1, TXN, AHI1, AXL, LDHB, TGM3, APC, EEF1A2, RASSF1, KLF10, MYO1A, WIF1, PLAAT4, EFNA5, THSD1, KAT5, XPO5, CBX8, ROS1, CDH4, GLI2, FUS, JAK2, DNMT1, ONECUT1, SS18, ARMC10, AFDN, RPS6KA2, CCN6, MOB1A, HLTF, POU2F3, TREH, XCL1, TALDO1, PRDM8, CHD1L, FBXO31, AIP, CT45A1, MN1, CBLB, CAMTA1, PCDH10, SBSN, AHNAK, FOXO4, HSPD1, KAT6A, SALL4, SAMD9L, YAP1, LCN2, LETMD1, CSNK1A1, ERAS, EVI5, AMH, IRF4, MMS22L, HINT1, EXT1, PHC3, DIRAS3, DNAJB4, DDHD2, PPP2R1B, BCL9, TSG101, PRDM12, DEFB1, PTK2B, CDKN2B, PLD1, WNT10B, NUTM1, EIF4E, INTS3, CRLF2, NINJ1, SRPX, PDZK1IP1, E2F3, SSBP2, BCL3, DDX3X, STAT1, ARG1, DCD, EPHB2, CDKN1B, RB1, BCL2, CTBP2, SRSF1, TFE3, PPP2CB, PDLIM4, SKI, FADD, KMT2C, ALOX15B, TACSTD2, MYD88, CSNK2A2, HNF4A, SMARCB1, FEZF1, MAL, HRG, FRS3, IGF1R, CHIC1, COPS5, MLANA, BRF1, NOTCH4, TBC1D3C, YY1AP1, DIABLO, ESRRB, CYLD, RPS6KA6, SRC, SP100, NNAT, RASL10A, PARP1, YBX1, SYT13, CCDC6, CADM1, CBLL1, RAB23, ADARB1, SPINT2, WNT3, SELENBP1, PRDM11, CAMK2N1, CTSZ, SCRIB, SERPINB5, CTNNB1, ADGRF1, CCNDBP1, TBX2, KLK10, CCNL1, BRF2, GSN, PPP1R10, UFL1, PCGF2, HACD4, SOX2, FOXA1, KLF2, PRDM16, FLI1, BAX, ARID3A, CASP2, MAS1, GUCY2C, LMO2, GLS2, TCL1A, ZBTB16, KANK1, ETV4, RHOBTB2, CABLES1, PLXNC1, TBC1D3, TCHP, NSD1, PPP1R1B, TGFBR2, BARD1, USP33, CNN1, HDAC3, HSPA1A, GORAB, TRIB2, NUAK2, SIK1, TBC1D1, DEUP1, IRF8, RAD51C, MIA2, LEF1, ASXL1, SMR3B, PRDM10, FBXL13, TNFRSF18, CXCR2, NANOGP8, CDH5, SERTAD2, AKT2, LIN28B, LEFTY1, HACE1, ACTN4, GREM1, SFRP5, BTG4, PANO1, ARHGAP29, CKS1B, CAVIN3, HOPX, KRAS, SYT1, RPL5, CDX2, STK10, TFAP2A, CYB561D2, BRD7, EGFR, GADD45GIP1, GKN2, TMPRSS11A, MTAP, KDM6A, DAXX, TEC, TOPORS, PIN1, PDGFRB, CXCL1, CITED2, EIF3F, CSRNP1, EHF, TRIO, PTPRD, WT1, CHST10, SNAI1, ACHE, AKIRIN2, HIPK2, RBM14, NPM1, BBC3, SHPRH, GRIN2A, CUL5, FGFR4, TNK1, SOX15, MLLT11, PPARG, MLH3, MCF2L, DAPK3, ITK, CD24, PHLPP1, CBFB, THBS1, ZNF668, SFRP2, GALR2, SLC39A1, RASAL2, RASAL1, GLIPR1, ZNF292, UHRF2, NCOA3, PCDH9, AFF1, ACY1, CADM4, RRAS, RAP1A, GPC5, PCDH17, LIN28A, IL24, ECT2, RASSF4, DPPA4, HOXB13, CTNND2, PBK, GPR132, IGF1, SMARCA2, ATM, NSD3, EPHB3, GALR1, ARL6IP5, CD44, SGMS1, BRCA2, PRICKLE1, PGR, LRIG3, BCL11A, ANAPC1, KLF4, GSTT1, TNFAIP3, CRNN, CCDC28A, MDM4, EIF3E, SMYD4, CDK14, PRR5, BRAF, DIRAS1, THY1, TCP1, PTPN2, WDR48, FRAT1, LIMA1, MERTK, GSK3B, ID4, SEPTIN9, DOK2, PIGU, PRDM5, VPS53, DMTF1, HOXD9, CAV1, ACVR1C, CNTNAP2, CCNB1, ASPSCR1, ABI2, SMARCA4, RNF8, CTCF, HSPA4, PPP1R14A, PPP2R2C, SEA, BCL2L11, GRM1, SERPINI2, BCL2L1, PIWIL1, KIF1B, RPA1, AHCYL1, INTS8, LRIG1, S100A11, LITAF, LMNTD1, NF1, CCN4, NBPF12, LATS2, KLF6, OLFM4, IGFALS, DUSP12, DAB2IP, GSTP1, GALNT10, MYCN, THRB, EPB41, PLA2R1, PTEN, MARVELD1, IGFBP3, TAL2, KLF5, PPP2R5C, RPL11, IKZF3, RBM15, CNOT3, HLF, BCL2A1, COP1, TFCP2, ANXA7, AKR1B1, CYGB, CHEK2, AKAP13, HOXA1, DENND2B, ARHGEF5, URI1, L3MBTL4, INPPL1, SHQ1, RTN4IP1, IFI16, HTRA3, CSF1R, FHL1, ESRP1, AMER1, TPD52, ADAMTS9, TAL1, SOD2, RALGDS, CUL2, CMTM3, MXI1, NTRK1, MAML2, CTDSPL, FGF6, FXN, ALDH1A2, PIWIL2, FGF3, PRDM6, E2F2, PAX3, AIM2, MFNG, PRKCB, ALPL, DLC1, RRAS2, FOXP1, KDM5B, CSF3R, RBM38, ALDH1A1, CDK4, NOTCH2, HSPB7, HRAS, NFKB1, CDK6, IKBKE, RITA1, STAT5A, EN2, ZNF366, NINL, IER3, PBRM1, SOCS3, IRF3, ST7, ALOX15, MOS, FGFR2, NPAS2, CYB5R2, HDAC1, MAGEA11, E2F1, MYO18B, MCC, ZNF382, BCL6, IL7R, PADI2, RIGI, DEK, BTG2, MCF2, GJA1, PIR, NUAK1, NDN, CDKN1C, SIX1, TRIM28, PAX6, ELF4, IGFBP5, RTN4, YY1, ROR2, SLIT2, SIRT1, DOK3, BCL6B, TRIM15, TLX1, UNC5C, RBM3, TTF1, SOX11, TRIM8, BEX2, SNCG, ZNF268, MALT1, AKAP9, KIT, TTC4, RBP1, CDC5L, NDST4, CCAR2, LMO3, FYRD1, UBE2QL1, FOXG1, XRCC5, BMP4, BMPR2, NR1I2, YWHAZ, GADD45A, PARM1, UNC5D, CDK2, RUNX1T1, ABL1, TSC2, JUND, HCAR2, SFPQ, DENND2D, RNASET2, BRD4, XAF1, DDIT3, VEZT, MIA, PAX5, ANGPTL4, EPS8, CD82, CDH1, PRDM9, PTP4A2, REL, TP63, INTS5, VDR, VHL, AHR, SRSF2, GMNN, ZFP36L2, FGF8, BLM, PRDM15, OSCP1, KDM5A, SCYL1, DFFA, BCL10, SMCHD1, NHERF1, SETD2, GNAI2, RAB11A, BRSK1, HSP90B1, WDR11, VAV3, BAP1, SMAD4, CXCL14, ERVW-1, GBP1, LOX, IFNG, TBX5, UBE3C, NUPR1, NEDD9, BLCAP, AKTIP, STAT3, GNAQ, SSX2, PLXNB1, TMPRSS6, PPP1CA, MTCP1, CST6, SYK, RANBP9, GPRC5A, MUC1, SLC39A4, TSPAN13, TRIM3, VIL1, ENTREP3, CNR2, ANXA1, ZNF185, CSF2, RAF1, CREB3L1, MRTFB, PDS5B, ZBTB7A, BIN1, HIVEP1, CDKN2C, MAPK10, RARA, RBM6, SH3GLB1, FLT3, RASL11A, MAFB, DDR2, PTCH2, PTPRK, PTPN11, EDA2R, FGFR1, FGF5, DPPA2, ADAMTS8, PHOX2A, ARL11, BCR, TBC1D7, FYN, RB1CC1, SERTAD3, EMP2, MME, SDHA, HSPA5, FOXO3, VAV1, NF2, TGFBR3, TNS4, SDHD, PIM2, HOXA9, UVRAG, HIVEP3, CIZ1, PHF6, PBX2, LIMD1, DNAJB1, RERE, CXXC5, PTK7, RHO, ITGA3, AGTR1, KL, CASP5, EML4, FBXW7, ESR1, WNT11, UHRF1, PRMT5, GNA12, PML, PDGFRA, HMGA2, IFT88, WNT5A, MT2A, IRS2, UBIAD1, IRF5, SLC3A2, AGFG1, DAB2, ZFHX3, MT1F, WNT7A, RAC1, TWIST2, GFI1B, CUL1, MAX, DDB2, PRODH, ETS2, NDRG1, RNH1, PDGFRL, ZBTB4, PAK5, OSGIN1, SKP2, EVI2A, IGFBP4, TRIM32, TP73, PATZ1, STUB1, FOXC1, IGF2, ERG, DCC, NRCAM, RHOC, RGL4, MBD4, MSMB, TNFSF9, PIAS1, ISG15, USP22, AZGP1, NDRG2, BMI1, LTF, CHUK, DCDC2, SEMA3F, TWIST1, GADD45G, FBP1, ESR2, MYCL, OPCML, NRF1, FASN, MSI1, TMPRSS2, SACK1D, SH2B3, DNAI7, HTATIP2, PINX1, TPTE2, FBLN1, DNMT3A, NKX2-8, MCL1, INTS2, CTTN, CDKN1A, MADD, ZFP36, COPS2, PRKCI, GNAS, VWA5A, SPAG9, DUSP1, TSC22D1, CRTC1, GOLPH3, LRP1B, RFC3, ZIC2, APAF1, KDM3B, MAP3K8, ECRG4, MBD1, ETS1, HPGD, SALL2, AXIN2, ARMC5, PDCD4, HHEX, NANOG, CLU, ITGA5, LHX4, PACRG, GNA13, TCF7L2, IL17A, TYRP1, LSM1, FOS, CAMK1D, NGFR, CRKL, UCHL1, PYCARD, RHOB, COPS3, SUFU, FOXO6, PRKAA2, PTCH1, GTPBP4, FAS, SEC14L2, MRE11, DAPK1, GATA6, ARHGEF2, GPC3, AURKA, VEGFA, SPTBN1, FGFR3, CIC, RASSF10, RUNX2, EEF1D, DDX6, DLX5, BRCA1, MPST, GPX3, TNFRSF1B, MNAT1, SSX2B, ING1, KLK6, CFLAR, PCLAF, CLDN23, CEACAM1, PRKCA, FOXQ1, ATF3, ZC3H10, PRKN, CSF3, PEBP1, CASP8, KLF8, TES, SSX1, RNF180, NEURL1, ATR, HMGA1, BMPR1A, RPL23, RUNX3, ADAMTS18, SLC5A8, FES, RBMX, PLCD1, DICER1, LMO1, MEIS1, CDK5R2, PLAAT3, MDC1, CDK2AP1, KSR2, BIRC5, MDM2, ST13, THBD, SPATA4, MEF2C, FLCN, TRAF6, NFIB, FGF4, SFN, NME1, EXTL2, CXCL3, FUBP1, DSG3, GGNBP2, JUNB, CNTN2, HEPACAM, AJAP1, TET2, CTCFL, NSD2, GLI3, LHX1, CDKN2A, TMEM127, TOM1L2, SDHB, CYB5A, EYA4, PLAG1, TRIM35, CREM, ESPL1, TAC1, SPOP, SOCS1, WNT10A, BCKDHB, NUP98, DCUN1D3, IQGAP2, KDM3A, RHOA, STIL, RPL10, WWTR1, USP12, ERBB3, KCNRG, TMEFF2, SPI1, PDSS2, INTS6, ID1, TANK, TNFRSF12A, USP4, TINCR, STRADA, HTRA2, WAPL, DKK3, SIRT2, OLR1, DNAJA3, ETV6, RNF144A, SOX1, SRSF6, PSIP1, HIRA, TRIM24, LAT2, BNIP3L, MAD1L1, PLAAT2, CENPW, SATB1, TKTL1, GATA1, MMP12, VSNL1, RND3, INTS4, TGFB1, CRK, PTTG2, JDP2, RBBP8, ZMYND10, AIMP1, PLEKHO1, PYHIN1, TSSC4, TIPE2, RUMY1, NOTCH1, PRKAA1, LIN9, MAP3K7, GAS1, MLLT1, ZBTB18, DUSP22, CYP24A1, RINT1, GNMT, PDX1, MAT2A, AHRR, SAG, MYB, YPEL3, NRAS, YES1, HDGFL2, ELOA, AIF1, ERBB4, LXN, PRDM4, GATA5, PRKCE, H2AX, CDC73, MZB1, S100A2, FIP1L1, SPARC, SREBF1, VIM, S100A7, BHLHE41, CHD1, S100A4, PRDM1, MEN1, ACOD1, PTTG1IP, CCAR1, PTPN1, DUSP5, DLEC1, PTGDR, MLH1, BTK, ZBTB48, MFSD2A, SEPTIN4, RASL10B, PANX2, ANP32D, CDKN3, PPP2CA, TRIM31, CCN2, TP53BP1, SYNPO2, SHISA3, ZYX, ITGB3, PFN1, PF4, PEA15, BASP1, RIT1, RBMS3, PTPN6, RNF43, PIK3R1, FOXO1, BCORL1, DIDO1, IKZF1, NKX2-1, GPM6A, ARB2A, EGLN3, WNT2, BMF, ARHGEF1, CMTM5, IRX1, ITGB1, TFPI2, SERTAD1, PLA2G2A, RING1, FZR1, MTSS1, CRYAB, PLA2G7, ADAM28, CIP2A, SPRY2, DCN, TRIB1, YWHAG, CXCR4, RUNX1, BANP, PLAC8, ELK1, DUSP9, PCDHGC3, LAPTM4B, PTPN23, NUP214, RNF111, EPHA3, TNFRSF10A, SIRT4, BAIAP2L1, CHEK1, IGF2BP1, NRBP1, TNFRSF10B, PHLDA2, PRDM14, CD4, PNN, ASS1, MCPH1, HOXD13, ING4, MT1G, MNT, GPAT4, GPM6B, TLE1, MACC1, SPINK7, CST5, MTOR, GADD45B, RBL1, ZFP82, RASSF5, ZNHIT6, MCTS1, NCOA5, PKD1, ERGIC1, NET1, RNASEL, CCNB2, DLK1, SKIL, ALK, NOL7, YWHAQ, PBX1, SRSF3, CBFA2T3, BRINP1, DLG1, SAA1, CCNC, PPM1L, KISS1, CEBPD, DACT1, DCLRE1A, PRDM13, TAF1, FOXA2, RECK, RAB25, MYH9, AR, ROBO1, SYNM, FAT4, SLX4, BOC, INTS1, CNDP2, PAFAH1B1, ABL2, RASSF2, PER2, MSH2, RBMY1A1, GKN1, PROX1, TSPAN32, CDC25A, FOXD3, CRIPTO, AXIN1, CBL, CMC4, NDRG4, CADM2, PTPRC, FGF10, FOSL1, GLO1, ELL, THRA, TCL1B, RPRM, E2F5, EIF5A2, HSPB1, BLNK, ASCL1, FOXP3, FBXO32, EPAS1, PCDH8, PTP4A1, PPP3CC, FNDC3B, NAAA, HBP1, MAPRE1, NECTIN4, DAPK2, ING5, EI24, RAB8A, SMURF1, CSMD1, SAFB2, IRAG1, ELAVL1, LRRC3B, KRT19, CUL4A, UBE2C, PHLDA3, EZH1, MYBBP1A, SAFB, DUSP26, NR2C2, MLLT3, MAP3K4, CXCL10, PTPN13, DACH1, CACNA2D3, EPHB4, CEBPA, FRK, SCGB3A1, CDO1, DKK1, PRKCD, GABARAP, MRAS, IL17RD, ARAF, BCL9L, PPP1R13L, CEP43, LAMTOR5, MST1R, SIAH1, PSMD10, RAB22A, FOXM1, PA2G4, GAB2, RAP1GAP, CADM3, PLAGL2, GJB2, EGLN1, EXT2, PTPRJ, TAF15, MACROD1, OTX2, AIMP2, PDGFB, PAX2, DNMT3B, TSPAN1, ZHX2, PRDM2, HAX1, RET, FDPS, NKX3-1, VAV2, HTRA1, BLK, DMD, PDGFA, IRF1, TYMS, IRAG2, TSC1, LGALS7, TBC1D15, MECOM, EDNRB, ZNF703, LRRC4, SEC62, HES6, CFTR, SASH1, POU6F2, EPCAM, MST1, EPB41L3, MTUS1, ZIC1, RIOX2, MAFA, NR4A1, BATF2, LSAMP, ID2, ING3, MYC, TMEM140, CXXC4, NEDD4, MAP2K4, DSP, MPL, MAPK9, EAF1, MET, TSPY1, SMARCC1, SMAD2, BCL2L12, EED, BICRA, MOB1B, ING2, ILK, GNAT1, PTPRT, EPHA1, EWSR1, JUN, PRAME, UIMC1, BECN1, ERBB2, CHD5, HMGN5, ARID1A, ZDHHC2, LIFR, ANP32A, ARID2, MIEN1, NOP53, CDC6, PDCD5, SOX4, HIC1, GANAB, EXTL1, BIK, LATS1, CDH17, TIMP3, SLC12A5, TREX2, NPRL2, FANCG, IRF2, TMEFF1, CREB1, LMX1B, TNFSF12, ZMYND11, NEDD4L, ENTPD5, CDH13, SCUBE2, KRIT1, TRIM13, CDC25C, YEATS4, PEG3, PHB1, NR0B2, FH, BRMS1, FEV, AKAP12, NBN, PLK1, JAK1, STMN1, RSF1, UBE4B, NR4A3, SET, CPNE7, BMP10, IKZF2, TRIM62, MAP4K1, SUZ12

Column: 41598_2019_54812_MOESM2_ESM.xlsx-Depression_genes_DAG-ABT1; 41598_2019_54812_MOESM2_ESM.xlsx-Depression_genes_DAG-ABT1_1; 41598_2019_54812_MOESM2_ESM.xlsx-Depression_genes_DAG-ABT1_2; 41598_2019_54812_MOESM2_ESM.xlsx-Depression_genes_DAG-ABT1_3; 41598_2019_54812_MOESM2_ESM.xlsx-Depression_genes_DAG-ABT1_4; and 1 more
Caption: found by chance (RR = 1.64, p = 7.83 × 10−5). Even more, 1/5 (**2**)  Supplementary Table 2
Genes (218): H2BC13, ESR2, CPPED1, H4C13, TCF4, YLPM1, COP1, PGBD1, CKB, NDUFA2, RTN1, FAXC, PCDHA2, PXDNL, SORCS3, CRYBA1, TRIM39, HMGN4, MED19, H4C12, ZSCAN12, SPTBN2, TMEM258, FCF1, BTN2A2, H2AC14, ASTN1, BTN2A1, DCC, TUBB, CABP1, ZNF445, PCDHA1, LPIN3, B3GLCT, TRMT61A, RBM14-RBM4, TENM2, ANKS1B, MEF2C, UBE4A, ATP5MG, RERE, ZSCAN9, ASTN2, POGZ, H4C11, TOPAZ1, H2AC13, NEGR1, ENOX1, ECE2, H2BC15, DLST, CHADL, ZKSCAN7, ZSCAN31, FH, ZDHHC5, FADS1, H3C10, SIM1, CACNA2D1, EP300, CHD7, DENND1A, VRK2, SNX29, CCDC122, OR14J1, CCDC68, H2AC17, H2AC15, SYNE2, BTN1A1, H2BC17, RFTN2, ZSCAN26, SGIP1, ZNF184, ZC3H7B, ZKSCAN8, ASCC3, BAG6, PAX5, MAD1L1, H2BC12, RBM4, BEND4, L3MBTL2, GRM5, EPHB2, ZNF165, FEN1, BTN3A1, DYNLT5, MLF1, PCDHA7, DCDC1, SEMA6D, CACNA1E, FADS2, SLCO3A1, C6orf15, SLC2A9, ARB2A, H2BC14, NKAPL, CCS, BTN3A3, SELENOH, H2AC16, OLFM4, PCDHA5, CDSN, RCN1, DHX38, SHOX2, HPR, RPS6KL1, ELP4, ZKSCAN4, PAX6, COA8, SLC30A9, PCDHA4, OR2B2, DRD2, KLC1, ZNF391, SPPL3, TRIM39-RPP21, LIN28B, TMEM106B, GRIK5, PCDHA11, SLC25A17, DNAJC24, H3C11, ZNF197, TMX2, SOX5, DDR1, TRIM26, TYR, KCNB1, NBAS, XPNPEP3, KCNQ5, FANCL, DDAH2, PCDHA6, FHIT, GTF2H4, NR4A2, PCDHA10, SLC45A1, BTN3A2, SF3B1, LACC1, RSRC1, CLP1, TMEM161B, SHISA9, MYO18A, DCAF4L1, RBM4B, VWDE, ERBB4, AREL1, METTL9, HP, LRFN5, ZNF322, CHD6, RANGAP1, PMFBP1, EMILIN3, BOLL, DDX27, PSORS1C1, PCDHA9, ZNF660, DENND1B, PUM3, POU5F2, SFTA2, H3C12, ZSCAN16, NUFIP2, ZNF35, H1-5, GRM8, CTNNA3, CELF4, MTHFD1, ZNF536, WHR1, TRIM31, HLA-C, PROX2, HLA-B, ZSCAN23, BAG5, FBXL4, RBFOX1, PCLO, ZKSCAN3, CTNND1, ZCCHC7, CSE1L, GNAO1, LHX2, TCAIM, BTBD18, RAB27B, PCDHA3, ATP6V1G2

Column: 41598_2019_54812_MOESM2_ESM.xlsx-Anxiety_genes_AAG-ADCY2; 41598_2019_54812_MOESM2_ESM.xlsx-Anxiety_genes_AAG-ADCY2_1; 41598_2019_54812_MOESM2_ESM.xlsx-Anxiety_genes_AAG-ADCY2_2; 41598_2019_54812_MOESM2_ESM.xlsx-Anxiety_genes_AAG-ADCY2_3; 41598_2019_54812_MOESM2_ESM.xlsx-Anxiety_genes_AAG-ADCY2_4; and 1 more
Caption: found by chance (RR = 1.64, p = 7.83 × 10−5). Even more, 1/5 (**2**)  Supplementary Table 2
Genes (30): CTNND1, ZFYVE19, TMEM106B, PREPL, PTPRT, MED19, DNAJC17, CNGB3, RMDN3, F2RL2, DUSP6, AMMECR1L, CUBN, C15orf62, CAMKMT, VWDE, RAD51, TMX2, KNL1, GIGYF2, GCHFR, PDE4B, SORCS3, EDIL3, KCNJ13, PCDH15, USP24, ITGB6, NTRK2, SDK1

Column: 41598_2019_54812_MOESM2_ESM.xlsx-Schizophrenia_genes_SCAG-PRRG2; 41598_2019_54812_MOESM2_ESM.xlsx-Schizophrenia_genes_SCAG-PRRG2_1; 41598_2019_54812_MOESM2_ESM.xlsx-Schizophrenia_genes_SCAG-PRRG2_2; 41598_2019_54812_MOESM2_ESM.xlsx-Schizophrenia_genes_SCAG-PRRG2_3; 41598_2019_54812_MOESM2_ESM.xlsx-Schizophrenia_genes_SCAG-PRRG2_4; and 1 more
Caption: found by chance (RR = 1.64, p = 7.83 × 10−5). Even more, 1/5 (**2**)  Supplementary Table 2
Genes (34): PCDHA2, NT5C2, ADAMTSL3, SMIM15, SELENOW, SREBF2, CTSH, WBP2NL, TINAGL1, MYO15A, PSMA4, LRRFIP2, BRINP2, TMX2, PCDHA1, PCDHA8, AS3MT, CEP170, WBP1L, ATXN7, SF3B1, SELENOH, SUFU, EP300, IREB2, PCDHA3, DRC3, SLC39A8, SDCCAG8, MLH1, NUCB1, ITIH3, PCDHA5, PCDHA4

Column: 41598_2019_54812_MOESM2_ESM.xlsx-Cancer_NHGRI-EBI_GWAS_-_250517-REPORTED_GENE_S
Caption: found by chance (RR = 1.64, p = 7.83 × 10−5). Even more, 1/5 (**2**)  Supplementary Table 2
Genes (499): ROR1, EXOC2, PIP4K2A, CBX7, POLD3, KHDRBS2, LPXN, CWC27, KITLG, MDM4, CYP19A1, FRY, MBIP, ZNF429, SLC45A1, MICB, SYNGR2, GRID1, MYRIP, SMAD7, CCND2, PRPSAP2, THSD7B, CDH8, SUGCT, ACVR1B, SLC1A1, ATM, MGAT5B, ITGA9, TOX3, ZEB2, PKD1L3, CEBPE, COL1A1, KCNH1, ASZ1, BMP2, NDFIP2, POU5F1B, CCND1, COX11, SEC16A, BARX1, DNAJC1, ADGRB3, GRP, ERC2, EYS, HLA-DQB2, MICA, MTX1, ERBB4, XAGE3, CHST9, RAB3C, CHRNA2, CCHCR1, KLF4, PLA2G6, CDH1, FOXP4, NKX2-1, TYR, PRKN, MIPEP, RSPO2, LIMA1, ZNF577, RAD51B, ARAP3, CTBP2, JAG1, SRC, ETS1, ADH1B, ZBTB20, FOXL1, JAZF1, GPX6, GOLPH3L, CDC42BPB, RPL6, TNFRSF19, UNC5CL, POU2AF3, PARP1, ULK4, ITGA6, TNRC6B, C2, PREX1, DMRT1, TMTC1, TBX1, SSBP2, UBAC2, CASP8, NPAS3, ZNF230, SLC22A3, EBF1, SCAF8, CTNNA2, EFCAB11, OR52N2, HOXD1, NPFFR1, CD86, NR5A2, EBF2, MYNN, MSMB, CDKN2A, GMCL1, GABBR1, TMPRSS2, INHBB, MCM3AP, KRT85, GALC, AR, TIMM23, LSP1, KCNE4, DPP6, SHROOM2, RHOU, HLA-F, VGLL3, CXCR5, HNF1A, FOXQ1, PYGL, C6orf15, SPSB2, TIGAR, BABAM1, PRKCI, TNFSF10, GRIN2A, CDKN2B, TGFBR2, TP53, ITPR2, TNS3, SIAH2, PLEKHM1, TRIM31, TFF1, CCDC88C, ERBIN, EGFR, ZBTB10, PITX1, PDZD2, TBX5, PLCE1, NEU1, THADA, PKHD1, ABCC4, ECT2L, HOXD3, MED13L, HNF1B, DOCK3, HLA-C, IL1RAP, DLST, ADAM29, TOM1, SLC35D2, RIT2, CSRNP3, LSAMP, CFTR, CSGALNACT1, FGFR2, LPP, SLC25A44, IRF4, PRKAA1, NOL10, DAB2, LITAF, CACNA2D3, BIK, NEDD9, HECTD4, CLPTM1L, HLA-B, ELK3, HOXB1, HEATR3, TBL1XR1, NTN4, TTC9, GPATCH2L, TARDBP, ADAM12, UCK2, TEX14, ACAD10, LRFN2, FOXP1, LNX2, CDCA7, ZFHX4, FTO, LDAH, ABO, ADH7, EHBP1, CPS1, KCNC4, PRKAR2B, MUC1, TBXAS1, NXN, OPCML, SAXO1, FMN1, VTI1A, ST6GAL1, ADNP, PDX1, ABTB3, SMG6, ARL5B, ZNF365, CUBN, ELL2, BAK1, PARD3, VCAN, KLF14, FBP1, RPS21, RALY, RFX6, SCARB1, CDYL2, DEF8, KCNMB2, GRIK1, LMTK2, MACF1, MRPS30, TAFA5, PPFIBP2, NRIP1, SLC45A2, FGF10, PTPDC1, TFEB, TAB2, SEMA5B, DCC, TFRC, KCNA3, STING1, NKX3-1, PEX14, ADAMTS6, TGM3, ARL4C, PTPRJ, PRCP, NAT2, FOXF1, HLA-A, OCA2, SH2B3, AIG1, RUNX1, CUX1, AGR3, CSNK1A1, ZMIZ1, ANP32A, PHACTR2, BRIP1, FOXF2, MSRA, RAD52, MYC, BMP4, HSPA12A, SYNPO2, LMO4, SLC14A2, RNF43, MLPH, ADCY2, TGM5, MAP3K1, LAMA5, ZC3H11A, NABP1, GLG1, RYR2, WDFY3, PTHLH, TNFRSF13B, RSPO1, WDPCP, SLC22A1, TP63, KLK3, ZBTB16, NALCN, PRDM14, ESR1, NOS1, ETV6, TRPS1, BTNL2, GPRC5A, MAGI2, ADH1C, CYBC1, CLEC3A, MC1R, LGR6, CTDSPL, FLACC1, TIPARP, DTNB, CDKAL1, ADGRF3, LAMC1, PHLPP2, HLA-DQB1, XBP1, SBF2, MIER2, MYO6, TSHZ1, DUSP10, BRCA2, BACH1, ACTRT3, OR8U8, COX18, SLC4A7, ATF7IP, CRTC1, EPHA7, SLC30A8, BNC2, CHD6, IL13, EPAS1, RANBP9, CDKN1A, GUCY1A2, PIGU, CHRNA3, GTF2H1, AHR, SLC14A1, TGFB1, EZH2, MAD1L1, SPATA33, ETFA, ZNF652, ERAP1, DAZL, HERC2, ANKLE1, HAP1, HAO1, XXYLT1, HTR3B, ANXA9, TBX3, DDC, ST3GAL1, RXFP1, HLA-DQA2, HAPLN1, LINGO2, CCDC190, RNF149, SKAP1, WDR43, PAX8, RCC2, CYP17A1, CENPE, CCNE1, FBN1, OR4F15, HNF4G, ASIP, KLF5, OR2C3, CHEK2, RTEL1, NANP, MRTFA, DNAH11, BICD1, MX2, ANKS1A, PLIN3, PSMC3IP, MLLT10, HAPSTR1, SFPQ, CTNNB1, GRM4, GDPD5, IKZF1, KLF12, ASH1L, CLSTN2, REL, NRG1, POLR3B, ROPN1L, ZBTB38, ESR2, KRT5, HTR3C, GATA3, SRGAP1, IRX4, TNIP3, LAMC3, PRLHR, EIF3H, TDP2, PDE4B, PTPN2, ALDH2, HLA-DQA1, GPC5, CRP, PSCA, MTCL1, TMOD1, HOXB13, CHMP4C, SPRY4, PRKACB, SLC41A1, LHPP, NCOA2, TET2, LIPC, TERT, RNGTT, LILRA3, PHLDB1, PDLIM5, RHPN2, BAG6, BCL2, HLA-DRA, TCF3, EOMES, WNT2B, LIPG, MTMR3, PDE4D, ARID5B, SATB2, BPTF, ADAMTS17, MYO1D, TH, ARID1B, INTS10, NCAM2, ARRDC3, TENM3, SIX1, FOXE1, ALDH1A2, PRPH, STN1, PARP4, MYEOV, RGS22, TCF7L2, GNG2, GLB1, PRC1, ST6GALNAC3, ETAA1, SLCO3A1, WNT4, DUSP23, GSTM1, FAM91A1, CIITA
